Paper: PMC11907816
Gene lists read by software from the paper's tables and supplementary files (Rummagene). Names were converted to human gene symbols, whatever the organism studied; row order is not kept.

Column: 12964_2025_2128_MOESM4_ESM.xlsx-Table_S1_-_scRNA-Seq_targets-Gene
Genes (38): ANGPT1 ANGPTL4 AREG ARG1 ARG2 ATM AXIN2 CDH13 CDH4 CDK2 COL1A1 COL1A2 CXCL1 CXCL5 CXCL6 CXCL8 DCN ENG FN1 FOXA1 FST FYB1 IL32 IL33 MLPH MME NAMPT PTGS2 SAA1 SAA2 SAA2-SAA4 SAA4 SERPINE1 SMPX SPHK1 TGFB2 TNC ZC3H12A

Column: 12964_2025_2128_MOESM4_ESM.xlsx-Table_S6_-_BCAM_MMT_cluster-Gene
Genes (38): ABCC3 ADGRL4 ANGPT1 ANGPTL4 AREG CDH13 COL11A1 CTHRC1 CXCL1 CXCL5 CXCL6 CXCL8 DDIT4 DUSP5 DUSP6 FOSL1 FOXD1 FST HS3ST3B1 IL33 IRS1 MME MYCT1 NRCAM SAA1 SAA2 SPRY4 SRPX2 STC2 TFPI2 TGFB2 TNC TRIB2 UBASH3B VCAN VDR ZBTB16 ZC3H12A
